Gene lists read by software from the paper's tables and supplementary files (Rummagene). Names were converted to human gene symbols, whatever the organism studied; row order is not kept.

Genes (5): RAD51B, BRCA1, BRCA2, ATM, PPP2R1A
Column: diagnostics-12-01903.nxml--Gene
Caption: assess the clinical impact of the routine high-throughput sequencing application in gynecological cancer patients (**Table 4**)  Utility of clinically relevant alterations and concrete targeted therapyBRCA1PPP2R1AWTBRCA2RAD51BATMBRCA1-BRCA2

Paper: PMC9406465
